Paper: PMC11619180
Source: Rummagene, which extracts columns of genes from supplementary tables. Genes are given as human symbols even where the study used another organism, and not in the table's order.

Column: 12864_2024_11102_MOESM13_ESM.xlsx-The_segmental_duplicates-Unnamed_7
Genes (8): C7, C6, C4A, C9, C5, C2, C3, SEMA4D
